Paper: PMC3766266 (part 77 of 105)
Gene lists read by software from the paper's tables and supplementary files (Rummagene). Names were converted to human gene symbols, whatever the organism studied; row order is not kept.

Column: 1476-4598-12-70-S6.xlsx-c2_all_v3_1_symbols_7ARACNE_FAe-Unnamed_264
Genes (375): ABAT, ABI1, ACOX1, ADAMTS9, ADGRL3, AGBL5, AGTRAP, AIRIM, AKAP1, ALDH3B2, AMMECR1L, ANK3, ANKH, AP4M1, APOBEC3B, APP, AQP5, AR, ARAP2, ARG2, ARHGAP21, ARHGEF19, ARL17A, ARRDC2, ARX, ATP6V1D, BACE1, BAG5, BCL3, BHLHE22, BICDL1, BMPR2, BST2, BTD, BUB1, C1orf56, C8B, CADPS, CALU, CAMTA1, CAPN2, CCDC50, CCDC6, CCKBR, CCL1, CCL13, CCN2, CCND1, CD160, CD3D, CDC42EP1, CDK1, CDK5R2, CDS1, CENPU, CEP350, CES1, CFLAR, CHML, CHRNA3, CHRNA6, CHST14, CKB, CKS2, CLEC16A, CLTC, CNTFR, CNTNAP2, COL19A1, CR1, CSN3, CSNK1D, CSNK2A1, DAAM1, DCTN6, DDX42, DECR1, DEPDC5, DET1, DIP2B, DNAJC1, DNAJC7, DNMT3A, DNTTIP2, DOCK4, DOCK8, DPCD, DSEL, DUSP5, DUSP8, EFHC1, EFNB1, EIF1, ELK4, ELL2, ELOVL6, EMC10, EPCAM, ERBB2, ERBB3, EVI2B, FANCG, FERMT2, FJX1, FKBP7, FRG1, FUCA1, FZD2, GALNT13, GASK1B, GCNT2, GDF15, GLCCI1, GLDN, GMNN, GNA15, GNAQ, GPD1L, GPRC5B, GRHPR, GSTK1, H2AZ2, H2BC21, HADHA, HAPLN1, HNRNPA1, HUNK, ICMT, IFIT2, IFNAR2, IL2RG, IL4, INPP5A, IQGAP1, IRAK3, IRX5, ITGB2, ITGB7, JAK1, JUP, KAT6B, KLF2, KNSTRN, LAMA4, LARP6, LCP2, LETMD1, LGALS7, LGI4, LILRB4, LMO2, LPCAT1, LSM5, LSS, LTC4S, LYNX1, MACROH2A1, MAN1C1, MAP2K7, MAP3K20, MAP3K5, MARCO, MAX, MCF2L, MCM4, MCM5, MEIS1, MFSD1, MFSD6, MIS18A, MKI67, MLLT10, MMP15, MMP2, MOK, MTHFR, MTMR6, MUS81, MYO5A, MYO5B, MYRF, N4BP2L2, NAA15, NCAPG, NCBP1, NDUFAF2, NDUFAF8, NDUFB8, NDUFS4, NEDD4, NENF, NF1, NID2, NMU, NNT, NOLC1, NOP10, NRF1, NTNG2, NUCB2, NUP93, NXT2, OAS1, OCLN, OR10G3, OR2T27, OR51B2, OR7A17, ORAI2, P2RX6, PAFAH1B1, PAICS, PALLD, PAWR, PAX2, PAXIP1, PC, PCCA, PCDH19, PCMT1, PCYT2, PDHB, PECAM1, PER2, PFKM, PGBD5, PGM2, PHLDA2, PIAS2, PIK3R2, PITX2, PLA2G2C, PLXNA1, PMF1, PNRC1, POGLUT1, POGZ, PON3, PPP1R14A, PPP2R2C, PRCP, PRDX3, PRIM1, PRIMA1, PRKAR1A, PRKCB, PRKD1, PRMT1, PRPSAP1, PRRC2B, PRXL2A, PSD3, PSIP1, PSMC4, PSPH, PTER, PTGDR, PTGER1, PTGES3, QKI, RACGAP1, RAD51, RAPGEF6, RARA, RBM3, RBM33, RBPMS, RCC2, RHOH, RIPK1, RPL11, RPL18A, RPS27A, RRBP1, SAMD4A, SCN2A, SCOC, SDC3, SERPINB1, SH3TC2, SLAIN1, SLC12A2, SLC25A11, SLC39A4, SLC4A5, SLC8B1, SMAD1, SMARCA4, SMC4, SMN2, SMPDL3B, SNAP25, SOCS2, SOCS5, SON, SORCS2, SPARC, SPAST, SPINT1, SPINT2, SPMIP5, SPOCK3, SPP1, SPTSSA, SRRT, ST3GAL6, ST6GALNAC2, STAB2, STARD7, STAT1, STK17B, STOML2, STRBP, STX11, STX3, SUCLG1, SUPT16H, SYNJ1, SYT3, TAC1, TANK, TARDBP, TCF20, TCF7L2, TEX19, TEX26, TGFB1, TGM1, TIA1, TIMCC, TIMM17A, TKT, TLK2, TM9SF2, TMC5, TMCC3, TMEM132A, TMEM39B, TMEM50B, TMEM97, TMOD1, TNFRSF12A, TNFRSF17, TNPO2, TNRC18, TPCN2, TRH, TRIM10, TRIM21, TRMT13, TRPV1, TSPOAP1, TST, TTC21A, TXNDC16, TXNDC17, U2SURP, UBA52, UBE2L6, UBE2S, UHRF1, USP47, VRK1, VTN, WDR13, XRCC4, YPEL4, ZBED1, ZDHHC11, ZFYVE16, ZNF114, ZNF215, ZNF394, ZNF511, ZNF814

Column: 1476-4598-12-70-S6.xlsx-c2_all_v3_1_symbols_7ARACNE_FAe-Unnamed_265
Genes (367): AATF, ABHD14B, ABI3, ACADM, ACE, ADAD1, ADAMDEC1, ADCY7, ADD1, ADD2, ADGRB2, ADIRF, ADSS2, AEBP1, AFAP1L1, AKR1C1, AKT1, ALOX5AP, AMFR, ANGPTL2, ANKRD13D, ANKRD53, AOPEP, ARAP2, ARAP3, ARFGEF1, ARHGEF4, ARID5B, ARMC6, ASB15, ATP2C2, ATP5MG, ATP6AP1, ATP6V1A, B4GALT2, BCAS4, BCR, BEX3, BLTP1, BORCS8-MEF2B, BPTF, BRD2, BRIX1, C16orf95, CA2, CALHM6, CALM1, CAPN7, CBX3, CD209, CD36, CD52, CD68, CD79A, CDAN1, CDC20, CDC25C, CDC34, CDH12, CDK1, CDK5R1, CHPT1, CHRNA3, CHUK, CIAO2A, CIMAP3, CIP2A, CITED2, CLCN3, COASY, COL16A1, CORO1B, CPB1, CPD, CPT1A, CRHR1, CTH, CWH43, CXCL16, CXXC5, CYB5B, CYP51A1, DAP, DCAF6, DCK, DFFB, DHCR24, DNAJC12, DRGX, DSC3, DUSP5, DVL2, DYNC1LI2, DZIP1, EDEM1, EGR2, EIF4A3, ELF5, ELK3, ENO1, EOLA1, EXOG, FAM110A, FAM131B, FAM174B, FASLG, FCRL1, FCRLA, FGFR2, FOSB, FOXE1, FOXM1, FOXO3, FRAT2, FRS2, FZD8, GABBR2, GAS1, GAS2, GAS7, GATM, GBP2, GCA, GK, GLRB, GMFB, GNG13, GNS, GOPC, GPNMB, GPS2, GSTM2, HCN2, HDAC3, HEBP2, HIPK2, HMBS, HMGB1, HMMR, HOMER1, HOXB4, HRG, HS6ST2, IDH3B, IER3, IFNG, IL1RAP, IL24, IL2RG, IL4R, IL7, INIP, IRF8, ITM2A, JADE1, JADE3, JPH1, JUND, KAT6B, KIF2C, KLF10, KLF2, KLHDC1, LBH, LGALS3BP, LHX1, LPCAT1, LRRC69, LSM2, LSM4, LTA4H, LY96, MAD2L1, MAP4K4, MAPK3, MARF1, MAT2A, MBOAT7, MCMDC2, MED6, MEIS2, METTL17, MGMT, MIF, MIS18A, MOK, MORN5, MRTFB, MT1A, MTURN, MUC1, MYCBP, MYD88, MYL12A, MYOM1, NABP1, NAP1L1, NASP, NBR1, NCAM1, NCBP3, NCS1, NDC1, NDUFA2, NETO2, NEXN, NFKB2, NME1, NMRK1, NNMT, NOL3, NOTCH1, NQO2, NR0B1, NREP, NUP85, ONECUT2, OR10G2, OR2T35, OR5AK2, OR5L2, OSBPL10, OSCP1, P2RY14, PABPC1, PAIP1, PALB2, PALM, PAX9, PCDH9, PDIA3, PER3, PEX19, PFAS, PFKL, PHLDA1, PI4KA, PIGV, PIK3R1, PLAC8, PLXNB3, PMEPA1, PNMA1, PNPO, POLD3, POLR2G, PPAT, PPM1F, PPOX, PPP1R21, PPP2CA, PPP2R3C, PRDX3, PRKG2, PRKRIP1, PRMT2IP, PSPH, PTGER1, PTK2, RAB43, RAB4A, RAP2B, RASA2, RFX6, RGP1, RHBDF2, RIOK1, RIPK2, RIPOR2, RND3, RPL12, RPL35A, RPLP0, RPS20, RPS6, RRAD, RRM2, RSL1D1, RUBCN, RUNX1, SAC3D1, SAP30, SCAF11, SCARB1, SCN2B, SCO2, SEC24D, SEH1L, SEL1L3, SEMA5A, SFRP2, SGCZ, SHROOM3, SIPA1L2, SLC22A6, SMS, SNAI1, SNRPB, SNRPD3, SNRPG, SOS1, SPARCL1, SPIDR, SPTBN2, SQLE, SRGAP2, SSBP2, STAT1, STAT2, STX10, STXBP2, SULF1, SULF2, SUPT4H1, TACC2, TACR2, TADA3, TASP1, TBC1D15, TCF20, TCP1, TCP11L2, TENM1, TET1, TGFB1, THOC3, TIMCC, TLE4, TLR4, TMCC1, TMEM123, TMEM204, TMEM213, TMEM62, TNFRSF1B, TNKS, TOB1, TOP2A, TRIM3, TRIP12, TRMT61A, TSC22D3, TSFM, TTC7B, TUBA4A, UBE2C, UBN1, UTP14C, VILL, VPREB1, VSNL1, VSX1, VWF, WBP11, WEE2, WNT5A, WWC1, XYLT1, YBX1, ZBTB16, ZMYND19, ZNF223, ZNF226, ZNF26, ZNF292, ZSCAN31, ZWINT

Column: 1476-4598-12-70-S6.xlsx-c2_all_v3_1_symbols_7ARACNE_FAe-Unnamed_266
Genes (370): ABCC4, ABCC5, ABCD3, ABR, ACTN2, ADAM9, ADAT2, ADGRG1, AFF3, ALDOA, ANO10, ANP32E, ANXA11, AOPEP, APCDD1L, ARF6, ARHGAP26, ASF1A, ASMT, ASTN1, ATF3, ATF7IP, ATXN3, B4GALT3, BAZ1A, BID, BLM, BLMH, BPHL, BTF3, BTN2A1, BUB1, C10orf88, CA13, CACFD1, CALHM6, CBR3, CBX2, CCDC18, CCN2, CCNB2, CCNL1, CD164, CD48, CD83, CDC27, CDC42BPA, CDCA2, CDCA4, CDCA8, CENPV, CEP55, CEP76, CERS6, CLDN1, CLIP1, CNOT7, COQ10B, CORO1C, COX15, CREB3L1, CREM, CRYAB, CTDSP2, CTHRC1, CXADR, CXCL2, CYBA, CYP27A1, DAB2, DACH1, DARS1, DCUN1D1, DDA1, DENND1B, DEPTOR, DERA, DHRS9, DICER1, DKK1, DNAJB6, DNALI1, DOK1, DRC9, DUSP16, DUSP22, DUSP9, E2F3, EDF1, EDIL3, EEF1A2, EGLN3, EIF1AX, EIF5A, EMC9, ENC1, ENPEP, ERCC6L, ETFDH, ETNK1, EXPH5, F2RL1, FADD, FADS2, FAM131A, FANCL, FBP1, FEV, FGF7, FKBP4, FKBP5, FOSL2, FZD6, GABARAPL1, GABBR1, GCA, GCHFR, GDF7, GNAL, GNAS, GNPTAB, GPN1, GPN2, GRIK5, GRPEL1, GSK3A, GSTM4, GTF3C4, GTPBP3, GUCD1, H2BC11, HAVCR2, HELB, HEMK2, HERC6, HEXIM1, HMGCR, HNRNPA0, HOMEZ, HOXA3, HSD17B4, HUS1, IK, IL12RB2, IL17RB, IL5, INVS, ITGA6, ITGB6, ITM2B, JAG1, JPT1, KCTD7, KIF5C, KLHL41, KLHL5, KLKB1, KMT5A, LCP1, LDHA, LDLRAD4, LGMN, LIMS2, LMO1, LPP, LRRN2, M6PR, MAGEF1, MAGT1, MAN2B1, MANEA, MAPK1IP1L, MAPK6, MBD4, MCM2, MCM6, MCUB, MECOM, MEGF10, MFNG, MGST2, MMP16, MNX1, MRPL22, MRPL4, MRPS12, MSX1, MYDGF, MYL6B, MYO5A, MYO5C, NAA50, NAGA, NAP1L1, NDUFA5, NFE2, NOC2L, NOC4L, NPAS2, NPFFR1, NPL, NTAN1, NTRK2, NUCKS1, NUP58, NXPH3, OARD1, ODF1, OGFRL1, OLFML2B, OR10H2, OR2B11, OR2C1, OR4A47, OR51B6, OR52L1, OR5K1, OSGEPL1, OTUD6B, PACSIN2, PAICS, PAK2, PAM16, PAWR, PCGF5, PDE1B, PDE4D, PDE8A, PDIA3, PDIA6, PECAM1, PF4, PHF20L1, PHLDA1, PI4KB, PLAC8, PLEKHF1, PLK4, PLTP, PNO1, POU2F3, PPP2CB, PRKCA, PRP4K, PRRX1, PSG9, PSIP1, PSMB4, PSMB9, PSMC2, PSME4, PTGER2, PTMA, PTPN22, PTPN3, PTPRF, PTPRO, PWWP2B, RAB13, RAB9A, RAP1B, RARB, RARG, RAX, RBBP4, RBFOX2, REV3L, RHBDL3, RNF141, RNF20, RNF41, RPL13, RPL30, RPS25, S100A14, SATB1, SBDS, SCML1, SCN4A, SEC63, SELE, SEPHS2, SERINC3, SERPINI1, SESTD1, SGSM1, SH2D4A, SH3GL1, SHMT2, SIAH2, SKA1, SKP2, SLC12A4, SLC1A5, SLC20A1, SLC25A3, SLC25A5, SLC2A10, SNRPD1, SOD2, SON, SOX2, SOX7, SPAG5, SPARCL1, SRGN, SRI, SRPRB, SSB, SSR1, ST14, ST3GAL6, STK39, STRBP, SULF2, SUMO1, SUSD1, TAC3, TADA2B, TAF9, TAGLN2, TAPBP, TBC1D2B, TBC1D9, TCEA2, TCF19, TEK, TFG, TIMP3, TKT, TMEM131, TMEM139, TMEM267, TMEM47, TMEM9B, TMPO, TNFAIP6, TNFRSF9, TNXB, TOGARAM2, TPST2, TRIB1, TRIM23, TRIM31, TRIM36, TRIM5, TRIOBP, TRIP6, TRPT1, TUBA3C, TWF1, TYROBP, UBE2N, UBFD1, UCK2, USP38, VASH2, VDAC1, WASHC3, XPO1, XYLB, YIPF4, ZCCHC8, ZDHHC6, ZHX1, ZNF184, ZNF224, ZNF473, ZNF627, ZNF672

Column: 1476-4598-12-70-S6.xlsx-c2_all_v3_1_symbols_7ARACNE_FAe-Unnamed_267
Genes (363): ABCA2, ABCA5, ABCG4, ACAP2, ACTN1, ACYP1, ADAT3, ADGRF5, ADM, ADORA3, AEBP1, AFMID, AGFG1, AHNAK, AIRIM, AKT3, ALDH3A2, AMPD2, AOX1, APOOL, ARAF, ASL, ASNSD1, ATP2C1, ATP6V0A1, ATP6V1D, AURKA, B2M, BAALC, BBC3, BCKDHB, BET1L, BEX3, BIN3, BIRC2, BLM, BLNK, BMAL2, BORCS6, BTBD8, C1QBP, C3, CACNB4, CADPS, CALU, CAPZA2, CARF, CASP8AP2, CASQ2, CAVIN2, CCDC186, CCDC50, CCL5, CCN1, CCND3, CCT4, CD99, CDC42BPA, CDC42EP3, CDC42EP4, CDCA2, CDK1, CDKN1B, CEL, CFAP126, CFLAR, CHEK1, CHRNA6, CKAP2L, CKS2, CNOT8, CNP, COG5, COL18A1, COL6A3, COPS4, CPAP, CRABP2, CRAT, CREBZF, CRIM1, CRISP3, CSTB, CTPS1, CTSL, CUX1, CXXC5, CYB5B, CYFIP1, DACH1, DAZAP2, DBF4, DEPDC7, DGKZ, DHFR, DIRAS2, DMXL2, DSN1, DTNA, DTX1, EGR1, EHD4, EIF4A2, ELMOD1, ENDOG, ENPP2, ENTPD6, EPB41, EPB41L2, EPN2, EPPK1, ESYT2, ETS2, ETV3, EXOC3L4, FAM107B, FAM3C, FAM43A, FASTK, FIGNL1, FMN2, FOXG1, FOXJ3, G0S2, G6PD, GADD45A, GARIN5A, GCG, GGH, GPR158, GRPR, H3C4, H4C1, HDAC2, HELLS, HIPK1, HMCN1, HMGN4, HNRNPA1L2, HOXC6, HSD17B11, HSD17B2, HSPB8, HSPBAP1, IFI6, IFIT1, IFNAR2, IFT27, IKZF5, IL5RA, IL6R, ILK, IMPA2, INSM2, ISG20L2, ITGA3, ITGAX, ITSN2, KARS1, KCND3, KIF4A, KLF5, KRT80, L3HYPDH, LAIR2, LARGE1, LDHD, LGALS1, LGI2, LIF, LMBR1L, LRAT, LRIG1, LRP1, LSM14A, LTBP4, LYSMD4, MANF, MAPK7, MAPT, MATN2, MCEMP1, MCM6, ME1, MED21, MEGF10, MESP1, MET, METTL2A, MLLT10, MMD2, MMP11, MRFAP1L1, MRPL13, MRPS2, MRPS28, MS4A6A, MTMR1, MTMR11, MTMR6, MXRA5, MYCL, MYH10, NASP, NCAM1, NCOR1, NDUFA2, NDUFA5, NDUFV2, NECTIN1, NLRP1, NPTX1, NQO2, NRP1, NSA2, NTRK1, NUP205, ODC1, OR10H1, OR2AG2, OR5B3, OS9, P4HA2, PABPC1, PADI1, PAK1, PARP12, PAX5, PBX3, PBXIP1, PCBP4, PCDH7, PCK1, PCSK6, PDCD5, PDIA5, PDK2, PDX1, PF4V1, PGCKA1, PHF20L1, PIP4K2A, PITRM1, PKIA, PLEK, PLPP3, POLA2, POLR3A, POTEM, PPID, PRAF2, PRAG1, PRR13, PRR15, PSMA6, PSME4, PSPH, PTF1A, PTGER3, PTPRCAP, PURB, PVRIG, RAB20, RAD51AP1, RANBP2, RAP2A, REG1A, RELB, RETREG1, RNF214, ROBO1, RPL15, RPL32, RRM1, RRP1B, RTKN, SCN5A, SEC13, SEC61A2, SEC61B, SECTM1, SEMA4G, SGPL1, SLBP, SLC25A24, SLC26A7, SLC2A10, SLC6A4, SNRPD1, SNRPD2, SNW1, SORBS3, SOX8, SOX9, SPC24, SPINT1, SPRY1, SPTLC2, SRCAP, SRSF6, SSNA1, STAP1, STAT1, STK10, STK32A, STN1, SVEP1, SYT13, TACR1, TAX1BP1, TBC1D5, TBCA, TFEC, TFF2, TGFA, THBS2, TIMM17A, TJP3, TMEFF1, TMEM245, TMEM35A, TMEM74B, TNFRSF1B, TOMM40, TONSL, TPST2, TRAK1, TRIM25, TRIM31, TRIM6, TRIP12, TRRAP, TSPAN14, TST, TUBB2B, UAP1L1, UCHL3, UNC5B, UNC93B1, USP16, VEGFB, VPS11, VPS50, WASHC5, WDHD1, WDR72, XAB2, XRCC1, YAF2, YES1, YWHAB, ZBTB16, ZC2HC1A, ZC3HAV1, ZCCHC24, ZHX3, ZNF225, ZNF232, ZNF254, ZNF446, ZNF614, ZNF629, ZNF667

Column: 1476-4598-12-70-S6.xlsx-c2_all_v3_1_symbols_7ARACNE_FAe-Unnamed_268
Genes (362): ABCB8, ACSL3, ACTA2, ADAMTS2, ADM, ANAPC11, ANK3, ANXA5, AP1G2, AP4B1, APC, ARHGEF7, ARL1, ARVCF, ASS1, ATIC, ATP11C, ATP13A1, AXIN1, B4GALT6, BBS1, BCKDK, BEX4, BICD2, BLTP2, BMERB1, C1QBP, CAB39, CABLES2, CACNA1C, CALB2, CALD1, CANX, CAP2, CAPN1, CAPZA1, CASP7, CBL, CBS, CBX3, CCN4, CCNG1, CCR2, CD200, CD3D, CD52, CDC14B, CDC27, CDC50A, CENPE, CENPK, CENPT, CFAP126, CFAP44, CHAC1, CHAF1B, CHRNA2, CHST3, CISH, CLASRP, CLDN1, CLDN7, CLMB, CLMN, CLPB, CMSS1, COL18A1, COL5A2, COMMD3, COX7B2, CPD, CRADD, CRB3, CRMP1, CS, CTR9, CTSF, CXCL1, CXCL8, CYP1A1, CYP1A2, CYSTM1, DCDC1, DCX, DDX17, DENND5A, DHRS3, DHTKD1, DLK1, DMBX1, DNAJB1, DNAJB2, DTX3, DUT, E2F8, EDIL3, EFHC1, EIF4E, ELOA, ENTPD5, ETNK1, F2RL1, FAM20A, FAM234B, FANCD2, FBP1, FEN1, FIBP, FLNC, FLOT1, FNDC9, FOXB1, FUS, G6PC3, GAB2, GARRE1, GCGR, GIMAP4, GIN1, GINS1, GLRA3, GLS, GLYR1, GMNN, GNAS, GNB4, GNG13, GOLGA5, GOT2, GPATCH8, GPX1, GSTA2, HAPLN3, HBEGF, HLA-E, HNRNPH3, HPGD, HSPA1A, HSPA4, HSPB6, ICE2, ICOS, IFI16, IFIT3, IFT20, IL6, IRAK1, IRF4, ITM2A, JKAMP, KALRN, KCND2, KCNK17, KDELR2, KDF1, KDM1A, KIFC1, KLHDC10, KRT15, KRT33B, KRT5, KRT7, KRT79, KRTAP5-6, L1CAM, LAMP2, LARP4B, LCP2, LGALS8, LIMCH1, LIMK2, LMO2, LOXL1, LRRC14, LRRCC1, MAD2L2, MAP3K6, MATN2, MCFD2, MDK, MEGF9, MEIS1, METRNL, MITD1, MPI, MRPL57, MRPL58, MRPS28, MS4A6A, MSH6, MT1A, MT1G, MT2A, MTHFD1, MTHFD2L, MTLN, MTMR12, MXRA7, MYH11, MYL1, NAAA, NAE1, NCOA2, NCOR2, NDUFA1, NDUFB2, NHEJ1, NKX3-1, NMNAT2, NUDT12, NXN, NXPH3, OCRL, OLA1, ONECUT2, OR52B4, OR9K2, OVOL1, OXCT2, PADI4, PAFAH1B3, PAGR1, PARVA, PBK, PCCB, PDE4DIP, PEX13, PFN1, PHF5A, PIK3CD, PLA2G1B, PLEKHF2, PLK2, PLXNA1, PNN, POFUT2, POLA1, POLR2J, POLR2J2, POSTN, PPFIA1, PPIF, PPIH, PPP1CA, PPP2R1A, PPP2R1B, PRIMA1, PRKAB1, PRKAR1A, PRMT5, PRSS23, PSMB2, PSME4, PSTPIP1, PTGER4, PTGES, PTPRK, RAB17, RAC3, RALGAPB, RAPGEF5, RASL12, RBM34, RBP1, RCN1, RER1, REV3L, RGL1, RGS13, RGS17, RIN2, RMI2, RNF11, RPL17, RPL32, S100A2, SACK1D, SAMD9, SAT1, SCAMP1, SCN7A, SCO1, SDS, SEC14L5, SEC16B, SELENOO, SELL, SEMA4A, SERP1, SERPINB3, SERPINE1, SERTAD2, SINHCAF, SLC16A5, SLC1A2, SLC22A5, SLC25A39, SLC6A13, SMCHD1, SMCO4, SNRPD3, SNX1, SOX4, SPARC, SPATS2, SPP1, SPPL2B, SPRR1A, SPTBN1, SPTBN4, SRPK1, SSB, SSX2IP, SSX4, ST6GALNAC1, STC1, STK17B, SUFU, SYN1, SYNCRIP, SYPL1, TACR3, TAP1, TARDBP, TBC1D12, TBX3, TGFBI, THPO, TIAL1, TIMP1, TMEM143, TMEM214, TMEM53, TMPO, TNFSF12, TNFSF4, TNS3, TOB1, TOR3A, TOX4, TSLIG2, TSN, UBL3, UCP2, UGCG, USP12, VCAM1, VIPR1, VRK1, WDR43, WEE1, WHRN, WNT2, WNT5A, YBX3, YIPF2, YWHAZ, ZFAND5, ZNF226, ZNF273, ZNF652, ZNF747

Column: 1476-4598-12-70-S6.xlsx-c2_all_v3_1_symbols_7ARACNE_FAe-Unnamed_269
Genes (364): ABCC4, ACTA2, ACTRT3, ADARB1, ADRA1D, ALAS1, ALDH3A2, ANAPC2, ANXA2, AP1M2, AP2S1, API5, APLP2, ARID5B, ARIH1, ARL4A, ARL6IP5, ARPP19, ARRDC1, ATG12, ATP13A1, AVEN, AXL, AZI2, BAIAP2, BCL2A1, BFSP2, BHLHE41, BRCA2, CAMK1, CAMTA1, CANT1, CCDC25, CCDC68, CCND3, CD101, CD36, CDC20, CDC27, CDK18, CDR2L, CEACAM5, CEND1, CEP290, CFAP184, CHAF1B, CHEK2, CHRFAM7A, CHTOP, CISD1, CLEC10A, CNOT6, CNOT6L, COPB1, COPS4, CORO6, COX6A2, COXFA4L3, CPD, CPNE8, CREB3L4, CSDE1, CTH, CTR9, CUL5, CXCL1, CYRIB, CYSLTR2, DACH1, DBN1, DCAF12, DCBLD1, DCUN1D2, DDX6, DEK, DENND4C, DENND6B, DGKD, DHCR7, DIAPH3, DMPK, DOK4, DSTYK, DTD2, DUSP5, DYNC1H1, ECHDC1, EDDM3A, EFR3A, ELMO1, ELOVL2, EMC7, EPHA5, ESYT1, EXOC2, EXOC5, EXPH5, EXT1, F2, FANCD2, FASN, FAT1, FGFR2, FIGNL1, FIRRM, FKBP14, FSTL3, FUCA2, FUS, FYN, GABRA5, GADD45G, GAL, GALM, GGA2, GLG1, GLO1, GNPDA1, GOLGA6B, GPER1, GSAP, GSTO1, GTF2I, GTPBP1, H1-2, HACL2, HADHA, HARBI1, HBD, HCFC1, HERC5, HJURP, HK2, HMGA1, HOXA3, HOXD8, HSD17B4, HSPB1, IFIT3, IFNGR1, IFT56, IGDCC4, IL10RB, IL1A, IL32, IMPDH1, INHBA, IQGAP1, IRX5, ITGB5, ITSN1, KCTD12, KDELR2, KDM1B, KDM6B, KIAA2013, KLHL14, LAMC1, LCP2, LDLR, LIMS2, LITAF, LMCD1, LPIN2, LRRC37A3, MAK, MAK16, MAOA, MAPKAPK2, MATR3, MCL1, MED20, MEI1, MEIS1, MELTF, MKI67, MLXIP, MMP12, MOCS3, MORF4L2, MOXD1, MRGPRF, MRNIP, MRPL4, MSRB2, MTDH, MTF1, MUC1, MUC20, MXRA8, MYL6B, NAA15, NAGPA, NCAPH2, NCBP2, NDUFS8, NFASC, NHERF1, NIP7, NME7, NONO, NRCAM, NRXN3, NUAK1, NUDC, NXN, NXT2, OR10J1, OR2W1, OR4Q3, OR7C2, OVOL1, OXTR, PABPC4, PAN3, PAX1, PCLAF, PDCD5, PDK1, PDK3, PDZD9, PGRMC1, PID1, PIMREG, PIP4K2A, PKP3, PLA2G2A, PLAG1, PLEC, PLEKHO1, PLSCR1, PODXL, POGZ, POM121, PPIA, PPP2CB, PRKAR1A, PRKAR1B, PRLHR, PRLR, PRMT1, PRR5, PRSS12, PSIP1, PSMC3IP, PTGFR, PTPRU, RAB35, RACGAP1, RAD54B, RASA4, RBM6, RECK, RECQL4, RFTN1, RHAG, RMDN1, RNF220, ROM1, RPGRIP1, RPL18, RPL22, RPN1, RPS12, RRAS, RTN3, RXRB, RYK, S100A6, SBF2, SCAMP1, SCN8A, SCO1, SERPINA1, SETDB1, SF1, SGO2, SH3D19, SHOX2, SLC16A7, SLC1A4, SLC25A20, SLC2A8, SLC49A3, SLC4A7, SLC7A6, SLCO2A1, SLITRK6, SMARCC1, SMIM7, SMYD1, SNAPC4, SNIP1, SNRPE, SNTB1, SPIRE1, SPNS2, SRSF3, STIM1, STX12, SYCP1, SYT8, TAF9B, TAGLN, TARDBP, TBXA2R, TCL1A, TCTN3, TEX47, TGFBI, THEMIS2, TIGD1, TLR1, TLR9, TMA7, TMED2, TMED7, TMEM252, TMT1A, TMX1, TNC, TNFRSF10B, TNKS2, TOMM34, TOPBP1, TP53RK, TRABD, TRAT1, TRIB1, TRIM22, TSHZ2, TSLP, TULP1, TULP3, TXNDC17, UBE2J1, UBL3, UNC45A, UNC5CL, USP8, UTS2, VAV1, VMA22, WEE1, WLS, WSB2, WWC1, XDH, YPEL5, YY1AP1, ZBTB21, ZC3H4, ZCCHC14, ZFP3, ZFP36, ZFP36L1, ZIC2, ZNF143, ZNF227, ZNF234, ZNF24, ZNF430, ZNF703, ZSCAN29

Column: 1476-4598-12-70-S6.xlsx-c2_all_v3_1_symbols_7ARACNE_FAe-Unnamed_270
Genes (363): ABCC3, ABCF2, ACKR3, ACOT9, ACTA2, ACVRL1, ADAM19, ADAMDEC1, ADAMTS19, ADD3, ADRM1, AKIRIN1, ALAS2, ALDH1A3, ALDH3B1, APP, APPL1, ARHGEF3, ARID2, ASPA, ASPHD2, ATP2B1, ATP6V1C2, ATRN, AZIN1, BANP, BCL2L1, BFAR, BLZF1, BSG, BTF3, C3, CACNA1A, CALD1, CALR, CASP6, CASP7, CASP8, CBX5, CCDC90B, CCM2, CCND3, CCNE1, CCT2, CD163, CD4, CD74, CD79A, CD84, CDC7, CDK5, CEP63, CGGBP1, CHD9, CHMP1A, CHST4, CHST5, CIDEB, CIRBP, CLDN8, CLN3, CLNK, COL11A2, COL5A2, COL7A1, COL8A2, COMMD10, COP1, CORO1A, CPVL, CRIP2, CRNKL1, CTBS, CTSV, CXCL12, CXCL3, CYB5R3, CYP27A1, CYP46A1, DBX1, DCHS1, DCSTAMP, DDAH2, DGAT1, DLGAP5, DPEP2, DRC9, DTNA, DUSP1, DUSP10, E2F1, EAF2, EDC3, EHD1, EIF4H, EIF5, EMC1, EP400, EPHA2, EPHA3, EPPK1, EPS8, FABP3, FABP6, FADS3, FAM110A, FAM13C, FAM149A, FAM20B, FAM43B, FANCI, FARP1, FASN, FGFR2, FHL2, FNBP4, FOS, FZD5, GCLM, GEMIN2, GJB3, GLDC, GLO1, GLRB, GLS, GM2A, GMNN, GNG4, GNPDA1, GOLPH3, GRK5, GSDMD, GSE1, GSX2, HAPSTR1, HAUS3, HIP1R, HKDC1, HLA-DQB2, HMGA2, HMOX1, HOXA3, HOXA4, HRK, HSPA14, HSPB1, HTR6, IDO1, IER5, IFT122, IGF2BP2, IL17B, IL27RA, INHA, IP6K2, IRF6, ISYNA1, ITGB8, KCNH7, KCNJ2, KCNK3, KDM1A, KDM6A, KLRG2, KRT71, LECT2, LGALS1, LIF, LIG4, LOXL1, LPP, LRPPRC, LRR1, LTB4R, LTBP4, LY6E, LYPD6B, LZIC, LZTFL1, MAF, MAGED1, MAP1LC3B, MAP3K12, MAP3K20, MAPRE3, MAST4, MBNL1, MCM6, MEGF9, MEP1B, MIA3, MIPEP, MMP1, MRPL9, MSLN, MT1X, MYBL1, MYC, NAP1L4, NCK1, NDRG1, NDUFB4, NEURL1B, NONO, NPTX2, NTSR1, NUDT6, NUMB, NUP153, NUPR1, OR10T2, OR4M1, OR7A5, OR8B8, OTOP3, P2RX4, PANK3, PANX2, PAPOLA, PCDH20, PCLAF, PDE6A, PES1, PGD, PHLDA3, PIAS2, PIK3CA, PLA2G2E, PLA2G4A, PLCD1, PLSCR1, PML, POLD2, POLR1F, POMT1, POPDC3, PPARG, PPAT, PPIF, PPM1G, PPP2R1B, PPP2R2A, PPP3CC, PPP4C, PRKAG1, PRKAR2B, PSD, PSD3, PTGIR, PTMA, RAB10, RAB5B, RAB8A, RAB9A, RAG1, RASA3, RASGEF1C, RBBP4, RBM44, RBM47, RBP1, RCSD1, RECQL4, RHOH, RHOQ, RILPL1, RINL, ROGDI, RPAP3, RPL18A, RUMY4, RUSC1, RXRG, SAC3D1, SCARA3, SCG5, SCN7A, SDCBP, SEC14L4, SEC16A, SEC61A1, SETD5, SF1, SHMT1, SLC13A3, SLC20A1, SLC25A46, SLC36A1, SLC39A13, SLC39A8, SLC5A7, SLC60A2, SLC66A3, SMARCA4, SMIM14, SNRPB2, SNRPF, SPAG4, SPG11, SPNS1, SPON2, SPP1, SQSTM1, SREK1IP1, SRI, SRP54, SRSF6, ST14, STARD7, STAU2, SYF2, TAX1BP1, TBC1D30, TBR1, TBX1, TBX20, TBXA2R, TCAF1, TEK, TFF1, TGFBR3, TGM2, TLR4, TM7SF2, TMED10, TMEM248, TMEM69, TMPO, TNFRSF25, TNFRSF9, TNNI2, TOB2, TP53INP1, TPST1, TRAPPC10, TRERF1, TRIB3, TSC22D2, TUFM, TUSC2, TUSC3, UBAP1, UBE2D3, UCKL1, UGT2B7, USO1, USP45, VAX2, VNN2, VRK3, WDR59, WTAP, ZBP1, ZBTB43, ZKSCAN7, ZMYND15, ZNF112, ZNF16, ZNF217, ZNF678, ZNRF2, ZNRF3, ZYX

Column: 1476-4598-12-70-S6.xlsx-c2_all_v3_1_symbols_7ARACNE_FAe-Unnamed_271
Genes (364): ABCA7, ABLIM1, ACOT7, ACTL6A, ADAMTS1, ADAMTS5, ADCY7, ADGRG1, ADORA1, ADORA2B, AHCY, AK4, AKAP10, AKAP13, ALDH16A1, ALDH6A1, ANAPC4, ANGPT2, AOX1, ARL4D, ARSA, ARSB, ATF3, ATG3, ATP6V1F, AUP1, BARD1, BAX, BCHE, BCL11B, BCLAF1, BDH2, BOK, BTBD1, BUB1B, C17orf67, C1orf159, C3AR1, CACNB2, CASP7, CCL28, CD180, CD72, CDC42BPA, CDCA2, CDK5, CDK9, CDKN2A, CDKN2C, CEP70, CEP83, CERS6, CERT1, CFAP410, CIDEC, CLASRP, CLGN, COL27A1, COL3A1, COPZ2, CPN2, CRYM, CSF1, CST3, CXXC5, CYB5R2, CYP3A7, CYTH1, DCPH1, DHFR, DNAJC4, DNAJC9, DPP4, DPP7, DPYD, DPYSL3, DR1, DRD3, DSE, EHD3, EIF5, EMP1, ENO2, ENTPD2, ERBB2, EXOC3, EYA1, FABP1, FAH, FAM117B, FAM217B, FIBIN, FKBP9, FLOT1, FOSL1, FOXC1, FOXO1, FOXRED1, FYN, FZD3, GABBR2, GABRE, GABRG2, GARRE1, GART, GATA6, GDF15, GDNF, GFRA4, GJC1, GLIPR1, GLRX5, GM2A, GNE, GNL3, GPD2, GPR151, GPRASP3, GPRC5B, GRIK3, GSTA2, GSTP1, HAS2, HELLS, HJURP, HK1, HMGB1, HMMR, HNRNPU, HOPX, HPS3, HTR4, IDH3B, IFI35, IKBKB, IL9R, ILRUN, IMP4, INTS7, IRX1, ITGB5, ITM2A, ITM2C, JUNB, KAZALD1, KCNAB2, KCNK3, KCNQ4, KDM2A, KIAA1217, KIF18B, KPNA6, L3MBTL2, LAMP1, LARS1, LCK, LGALS2, LGR5, LIMS1, LPCAT1, LRRC15, LRRFIP1, LRRN4CL, LSP1, LTC4S, MACC1, MAF, MAP3K8, MCM4, MCOLN3, MED22, MELK, MIF4GD, MRPS18C, MTPN, MYL2, MYL9, MYO6, NAGS, NASP, NCAPG, NCK2, NDE1, NDUFA1, NDUFS1, NEDD4L, NEFH, NFIB, NFKBIZ, NOC2L, NR2C1, NR4A2, NRAS, NRG1, NRXN1, NSMCE4A, NUCLEOLIN, NUP160, NUP214, NUP88, OASL, OGT, OMD, OR10A3, OR2T1, OR4C15, OR51T1, OR7C1, ORMDL1, OSM, PAFAH2, PAN2, PARD3, PAX5, PBK, PCDH1, PCLAF, PDCD6, PDE8A, PIK3CB, PIK3CD, PILRA, PITPNA, PLA2G12A, PLA2G5, PLA2G7, PNCK, PNRC1, POGK, POP1, POP4, PPP1R35, PPP2R2A, PRC1, PRDM9, PRKCE, PRUNE2, PRXL2A, PSG2, PSMD10, PSMF1, PSRC1, PTH, PTP4A1, PTP4A3, PTTG1, RACGAP1, RAP1B, RASSF4, RBM17, RBM5, RBX1, RCC1, RDH10, RHOBTB3, RIOK3, RMND5B, RNF121, RNF126, RNF145, RNF187, RPL19, RPLP1, RPP40, RPS6KA2, RSAD2, RSL24D1, RSPO2, RSPRY1, RSU1, RXRA, S100A13, S100B, SASH3, SBNO1, SCAND1, SCML1, SCNN1G, SELENOH, SERINC3, SGMS1, SGO2, SHISA3, SHISAL2B, SHMT1, SINHCAF, SIX1, SLC16A3, SLC25A13, SLC25A15, SLC28A3, SLC39A1, SLC39A14, SLC44A1, SLC67A1, SLC7A5, SLCO1A2, SLMAP, SNAPC4, SNN, SNRPC, SNRPG, SNX9, SORL1, SPHK1, SPOCK2, SPRY4, SPTBN1, SRPK2, SSTR2, ST3GAL5, STARD6, STAU1, STS, STXBP6, SULF2, SYNJ2BP, TAP2, TASP1, TCF20, TCF7L1, TCF7L2, TEAD3, TGFBI, TGFBRAP1, TLR1, TLR2, TMEM126B, TMTC1, TNPO3, TOP2B, TPM1, TRIM36, TSC22D1, TSHZ3, TSPAN6, TUBA4A, TUBB6, TUSC2, TYK2, TYMP, TYROBP, UBA6, UBE2J1, UBE2L6, UBQLN4, UBXN1, UCP2, UPP1, USP34, UTP3, VANGL1, VSX1, WDFY1, WNT1, WNT6, ZBTB17, ZBTB20, ZCCHC8, ZIC1, ZNF219, ZNF230, ZNF536, ZNHIT1

Column: 1476-4598-12-70-S6.xlsx-c2_all_v3_1_symbols_7ARACNE_FAe-Unnamed_272
Genes (361): ABCC12, ABCC8, ACTN3, ADAM17, ADCK1, ADD3, ADGRG6, ADORA2B, ADRB2, AFF4, AGFG1, AGT, ALKBH1, ALX3, ANP32A, APLP2, APOL6, ARG1, ARHGAP1, ARX, ATF3, ATP5MC1, ATXN10, B9D2, BBS12, BCKDHA, BDH2, BEX1, BEX2, BHLHE40, BIRC3, BIRC5, BLVRA, BMP4, BNIP3L, BPTF, BST2, BUB1, C2CD2L, C6orf136, CACNA1H, CAP2, CAV1, CAVIN3, CBX1, CBX3, CCDC22, CCL2, CCL22, CCL8, CD302, CD74, CDC25B, CDC42, CDC45, CELSR1, CENPA, CHST11, CLCN7, CNTROB, COBLL1, COL1A1, COL5A2, COMT, CPD, CPT1A, CRABP2, CRCP, CRYZL1, CSF2RB, CSHL1, CTSH, CXCL10, CXCL14, CYB5B, CYTIP, DAG1, DAO, DDX39B, DHCR7, DHFR, DHRS11, DLG3, DPH5, DPH7, DPY30, DPYD, DSCAM, EFNB2, EGR4, EIF2B2, ELL3, ELOVL2, EMC9, EML4, ENPP3, ESCO2, ESPL1, ETNK1, EVI2A, EYA4, FAF1, FASTKD1, FAT1, FBN2, FBXO17, FCGRT, FEV, FNDC3A, FOXM1, G6PD, GABRA4, GALNT3, GALR2, GCLM, GGA1, GNS, GPM6B, GPRASP2, GPS2, GPX3, H4C3, HCRTR1, HILPDA, HIP1, HIVEP2, HMGB1, HNRNPA1, HNRNPAB, HNRNPDL, HOXB5, HSP90B1, HSPA1B, ID3, ID4, IFIT1, IFIT2, IL1RN, IL3RA, ILDR1, IP6K1, IPO5, IQSEC2, ITGB8, ITPK1, KAZALD1, KBTBD11, KCNAB3, KDM5D, KDM6B, KIAA1143, KIF1B, KIFAP3, KLF10, KRTCAP2, LAMB3, LARS2, LAT2, LDB1, LIMD2, LIPG, LPCAT3, LRP4, LRRC47, LYPLAL1, MALT1, MAPKBP1, MARCHF2, MBLAC1, MED13L, MED31, MICALL1, MICB, MITD1, MKRN1, MMP17, MNX1, MOCS3, MPG, MPHOSPH10, MPZL1, MRPL3, MRPL45, MRPL50, MST1R, MTHFD2, MXD3, MYO1F, MYOF, NAA38, NAE1, NARF, NDC80, NDP, NDUFB5, NEK7, NEMP1, NEXMIF, NFATC3, NFIA, NFKBIB, NIF3L1, NOC2L, NPB, NPRL2, NT5E, OPN1MW, OR2B3, OR51B6, OR5L1, OR6N2, P2RY13, PAPPA, PCK1, PDGFA, PDS5B, PGR, PHOSPHO2, PHYH, PI3, PIK3CG, PIK3R1, PLA2G12A, PLAT, PLD1, PLXNB3, POLA1, POLR1H, POLR3C, POU4F2, PPAN, PPFIA4, PPP2R5A, PPP3CC, PRDX1, PRKAR2B, PRKDC, PRKRA, PRRC2B, PRSS23, PSCA, PSMB2, PSMB4, PSTPIP1, PTGER1, PTHLH, PTMA, PTPN11, PTX3, PYCARD, RAB31, RAB33B, RAB4A, RABGAP1L, RASSF1, RC3H2, RCC1L, RDH10, REG3A, RGS12, RIPK1, RIPK2, RNF103, RNF2, RPL21, RPS6KA3, RPS6KA5, RRAGA, RSL1D1, S100A13, S100A4, SARAF, SARDH, SC5D, SDC3, SERBP1, SERPINA3, SERTAD2, SFSWAP, SH3D19, SH3KBP1, SHOX2, SINHCAF, SIX4, SKP2, SLC14A1, SLC16A1, SLC39A8, SLC43A3, SLCO1B3, SLFN12, SMC4, SNCG, SNRPD1, SNX6, SOCS3, SPINK5, SPTA1, SRSF10, SRSF2, STEAP1, STK10, STX16, SUPV3L1, SVEP1, SYAP1, TAF7L, TARDBP, TAX1BP1, TBL1X, TBL3, TBX3, TCEAL4, TCERG1L, TCIM, TENT5B, TEX14, TFAP2A, TFEC, THBS2, TIMM10, TIMM17A, TMBIM4, TMEM178A, TMEM184B, TMEM191B, TNFRSF10D, TOMM40, TP53INP2, TPBG, TPD52, TPX2, TRH, TRIM16, TRIP4, TRPC6, TSGA10, TTC27, TUBA1C, TUBB1, TXNDC9, UBA2, UBE2E2, UBR5, UGT8, UNC119, UROS, USP13, UVRAG, VPS54, WDR1, YAP1, ZBTB24, ZBTB38, ZFP36L1, ZFR, ZHX2, ZNF160, ZNF655, ZNF71, ZZEF1

Column: 1476-4598-12-70-S6.xlsx-c2_all_v3_1_symbols_7ARACNE_FAe-Unnamed_273
Genes (351): ABCG4, ABHD11, ACAA2, ACO1, ACO2, ACSL1, ACSL3, ADAT2, ADI1, AJAP1, AKR1E2, AKT1S1, AMPD1, ANAPC1, ANKLE2, AOX1, ARAP2, ARHGAP1, ARHGEF1, ASAP2, ASF1B, ASPN, ATF7IP, ATP5F1D, ATP8B4, AZIN1, B3GNT7, BARX1, BCAS1, BHLHE40, BICD1, BMAL2, BRCA2, BRIX1, BSCL2, BTG2, BTG3, BTN3A1, C18orf21, C3AR1, CACNA1A, CACNB2, CAMK1G, CAMTA2, CBFB, CCDC198, CCM2, CCN2, CCNG2, CCT8, CDCA2, CDCA3, CDH18, CEBPB, CENPW, CEP43, CFAP20, CFAP52, CHD9, CHRDL2, CIRSR, CLIP4, CLU, CMTR1, CNOT12, CNOT3, COL16A1, COL5A1, COX14, COX17, COX7C, CRB1, CRYBA2, CTSH, CXCL1, CYRIA, DACH1, DCLK1, DDR2, DIMT1, DKK3, DLX3, DNAAF11, DNAJC6, DPY19L2, DTYMK, DUOX1, DUSP8, DVL1, ECE2, EIF1, EIF3H, EIF4B, ELF5, ELOVL5, ENG, ENPP4, ENSA, EPB41L5, EPHB3, ETFDH, ETV5, EWSR1, FAM89A, FBXL3, FEZ1, FGD5, FGF11, FHAD1, FKBP10, FOXA2, FSTL1, GABARAPL1, GALNT4, GGH, GJD2, GLIPR2, GLIS3, GMPPA, GOLGB1, GOSR1, GPM6B, GRIPAP1, GSTCD, GSTP1, GTF2H3, GYS1, HAAO, HADHB, HAGH, HCK, HCRTR2, HDAC1, HDAC9, HES4, HIF1A, HIPK2, HNRNPR, HNRNPU, HSPA8, HTR7, ICA1, IER5L, IFI27, IGFBP4, IRS2, ITPKB, KCNG4, KDELR3, KIF20B, KIF23, KIF3B, KPNA2, KPNA4, KRR1, KRT23, KRTAP13-1, KRTAP15-1, LASP1, LENG1, LGMN, LHX1, LHX2, LIPA, LMO2, LPCAT2, LRRC34, LRRC8C, LRRFIP2, LSM7, M6PR, MAGOH, MAPK7, MAPKAPK2, MARCHF7, MARCKSL1, MCM4, MEF2D, METTL25B, MGLL, MIGA1, MLLT10, MMP19, MPHOSPH6, MRPL28, MSN, MYL10, MYL12A, MYL5, MYOD1, N4BP2, NATD1, NCAPH, NCBP1, NDEL1, NECAP2, NFE2L2, NFIX, NFKBIE, NHLH2, NKG7, NLGN4X, NONO, NR3C2, NRP1, NSL1, NUDCD2, NUDT3, NUFIP2, OAT, OLR1, OR10X1, OR11A1, OR2J3, OR4F3, OSBPL7, P2RX3, PCSK9, PCYOX1L, PDCD6, PDE1A, PDE9A, PDIA4, PGS1, PHF21A, PIK3CB, PIK3R1, PITPNC1, PIWIL4, PKN1, PLA2G15, PLCD4, PLD2, PLEKHF2, PNMA8A, PNRC2, PPARGC1A, PPP1R3C, PPP2CB, PPP2R5B, PRC1, PRKACB, PRSS23, PRSS8, PSMD12, PSMD6, PSMF1, PTH1R, PTK6, PTPRA, PURA, RAB13, RAB15, RAB3IP, RAB4A, RABAC1, RALA, RASSF10, RBM42, RBMS3, RECK, RECQL4, RFC2, RFC5, RHOA, RHOB, RNF121, RPA3, RPL22, RRP1B, SAE1, SAXO6, SCHIP1, SCLY, SDHA, SDHC, SEC11A, SELENOP, SERPINF2, SERPING1, SESN1, SGK3, SHD, SLC2A4RG, SLC2A5, SLC35B1, SLC5A1, SLC7A1, SLC9A3, SMAD5, SMARCA2, SMARCD3, SNU13, SORBS2, SPARC, SPC25, SPRY2, SPTBN1, ST7, STARD5, STARD7, STK10, STK32B, STON1, SUB1, SYCP2L, TAF9, TEX15, TFF2, TFG, THBS1, TIMM8A, TIMP2, TIMP4, TMCC3, TMED2, TMEM14A, TMEM8B, TMEM97, TMX4, TNFRSF9, TNIK, TNPO1, TPM2, TPR, TRAPPC11, TRAPPC2, TRHR, TRIM21, TRIM6-TRIM34, TRPV6, TSKU, TSPAN13, TTYH2, TUBA1B, TYW1, UBE2E3, UBLCP1, UBQLN4, UCHL5, VARS1, WDR35, YPEL5, ZNF239, ZNF280B, ZNF281, ZNF354B, ZNF426, ZNF43, ZPR1, ZSCAN10
